Gene lists read by software from the paper's tables and supplementary files (Rummagene). Names were converted to human gene symbols, whatever the organism studied; row order is not kept.

Genes (6): PTTG1 SMARCB1 TACSTD2 TP53 TPD52 TUSC3
Column: fonc-11-659709.nxml--gene_name; fonc-11-659709.nxml--gene_id
Caption: condition, and also suggested that our subsequent research and analysis are true and reliable (**Table 1**)  MRTK pathogenic genes and cancer-causing genesENSG00000099956ENSG00000184292ENSG00000164611ENSG00000076554ENSG00000104723ENSG00000141510

Paper: PMC8042314
